Paper: PMC5749725
Source: Rummagene, which extracts columns of genes from supplementary tables. Genes are given as human symbols even where the study used another organism, and not in the table's order.

Column: pone.0189887.s004.xlsx-Ark1-Unnamed_6
Caption: PT ID 8 validated positions in the coding region.(XLSX)  Click here for additional data file
Genes (95): ACTG2, ADGRA3, AGAP6, ARID1B, ASH1L, ATRX, BPIFC, C6orf52, CCDC81, CNOT4, CNTN5, CNTNAP5, COLQ, CSMD1, CYP3A43, DACH2, DENND6A, DOCK6, DRP2, EIF2D, FAT4, FHOD3, FKBP15, GK, GRK6, GSG1L, GTSE1, HFM1, HHIPL2, KCNH2, KCNQ2, KRTAP9-7, LBX1, LOXL3, LRRC52, LYPD5, MACO1, MAN1B1, MGAM, MOSPD2, MTM1, MUC5B, MUCL3, MYLK, NBAS, NEFL, NLK, NPAS2, NTN4, NYNRIN, OR1K1, OR9K2, OTOF, PAPPA, PCDHA8, PCDHB2, PCDHB8, PCDHGA9, PER1, PIP4P2, PITPNM2, PLAA, POTEA, PRAF2, RFPL4AL1, RSPH14, S100A5, SAXO2, SCFD2, SLC16A6, SLCO5A1, SMG6, STEAP3, SULF1, TLE4, TMPRSS9, TMTC1, TP53, TYRO3, URB1, VCAN, WASHC4, WDFY4, XKR4, XYLT2, ZBBX, ZDHHC9, ZNF536, ZNF567, ZNF619, ZNF627, ZNF716, ZNF726, ZNFX1, ZSCAN5A

Column: pone.0189887.s010.xlsx-Ark1-S10_Table_Genes_included_in_Categories_1_2_and_3_divided_into_the_patients_in_which_they_are_mutated
Caption: progression in which they appear. The genes included in Categories 1–3 are listed in **S10 Table**  Genes included in Categories 1, 2 and 3, divided into the patients in which they are mutated.(XLSX)  Click here for additional data file
Genes (154): ADAMTS9, ADGRG4, ADGRL3, AKAP9, AKR1C4, AKR1D1, AMER1, AMER3, ANKRD12, APOC4, ARFGEF1, ARNT2, ATP13A5, ATP6V1D, ATRX, ATXN2, AVIL, BLM, C5orf58, CACNA1D, CALCB, CCAR2, CCT3, CD34, CDCA2, CERK, CES3, CFAP43, CHD1L, CMYA5, CNMD, CNTNAP5, COL9A1, COLQ, CPT1C, CYP17A1, DDR1, DDX11, DDX18, DNAJC17, EPRS1, EXOC3L2, FABP7, FAT1, FCRL5, FGD6, FREM2, GCG, GNAS, GOLPH3L, GPR19, GRID2IP, GUK1, H2BW2, HABP2, HELT, HIF3A, IGF2R, IL6ST, ITGAD, IWS1, KAT8, KDM6A, KLHL32, KMT2E, LENG9, LNX2, LPAR4, MAP1A, MFGE8, MGAM, MID1, MITF, MKI67, MORN5, MROH7, MUC16, NDUFAF1, NEUROD1, NKAIN2, NLRP7, NOTCH3, NPEPL1, NRK, NSUN6, NXF3, OR10A4, OR10G8, OR6B2, PCDHB5, PCLO, PER1, PHAF1, PIEZO2, PLEKHH2, POLD3, POLR3B, PPHLN1, PPIG, PPP1R15B, PRPF31, PTPRH, RAD52, RBM27, RNF141, RNMT, ROS1, RP1, RPA4, RSPH14, SAFB2, SAG, SCFD2, SCN2A, SLC9A4, SNAPC3, SPTBN4, SRPRA, SVOPL, TAF3, TAP2, TCEAL1, TEC, TFCP2L1, TFPT, TGM6, THAP4, THSD7A, TMCC2, TRMT2A, TRPC6, TTK, TTN, UBA5, UBE4A, UNC45B, VPS13D, WDR33, WDR37, WDR5, WDR64, WNK3, ZBED4, ZFP30, ZFYVE16, ZNF234, ZNF311, ZNF469, ZNF510, ZNF567, ZNF619, ZNF627, ZNF827, ZSWIM8

Column: pone.0189887.s010.xlsx-Ark1-Unnamed_2
Genes (621): ABCA13, ABCA3, ABRA, ACAD10, ACAD9, ACTG2, ACTL6A, ACTR5, ADAM15, ADAM9, ADGB, ADGRB3, AFF2, AFF3, AFM, AGAP6, AHI1, AHNAK, AHNAK2, AIPL1, AKAP10, AKAP9, ALK, ALOX12B, AMIGO2, ANAPC1, ANGEL1, ANGPT1, ANKRD30A, ANKRD36B, AP3B1, APBB1IP, APLF, APOB, APOBEC3F, ARHGAP21, ARHGAP26, ARHGAP30, ARHGAP5, ARMC5, ARSH, ASH1L, ASXL3, ATAD2, ATAD2B, ATAD5, ATF6, ATOH8, ATP2B2, ATP4A, AXIN2, B3GALT4, BCAS4, BCL2L11, BCLAF1, BICC1, BICRAL, BIRC6, BPIFC, BPNT2, BRCA2, BRD2, BRPF3, C10orf120, C1GALT1, C1S, C2CD2L, C4orf17, C4orf33, C5orf46, C7, C8G, C8orf74, CACNA1G, CACNA1H, CACNB2, CAMK2A, CAND1, CBS, CCDC120, CCDC157, CCDC160, CCDC172, CCDC191, CCDC34, CCDC6, CCDC80, CCNH, CCNT2, CD1A, CD28, CDCA7L, CDH23, CDH26, CDH8, CDH9, CDKL4, CDON, CDS2, CEMIP2, CEND1, CEP162, CEP192, CEP295, CEP350, CFAP184, CHD3, CHRM2, CHST12, CLIC4, CLK4, CNOT4, CNTN5, COL25A1, COL2A1, COL4A5, CPEB4, CPLANE1, CPT1A, CSH1, CTDSP2, CTNNA3, CTNNBIP1, CTSE, CTTNBP2, CYB5A, CYP11B2, CYP19A1, CYP3A43, CYP7B1, CYTIP, DAXX, DAZAP2, DCLRE1C, DCST2, DCTN3, DDC, DENND6A, DET1, DGKG, DHX34, DISP3, DLG5, DMBT1, DMBX1, DMD, DMXL2, DNAAF1, DNAH10, DNAH11, DNAH17, DNAJC10, DNAJC6, DNAL4, DPEP3, DPP6, DR1, DRC4, DRP2, DSE, DST, DYNC2H1, DYRK1B, DYRK4, E2F5, ECT2L, EDN1, EEF1A1, EEF2KMT, EIF2D, ELOB, ELP3, ENAM, ENDOD1, ENTREP3, EPHA5, EPHA8, EPSTI1, EXOC7, EYA4, F5, F8, FAM171A1, FAM241B, FAM91A1, FASN, FAT2, FBH1, FBN3, FBXO42, FBXO48, FCGBP, FGD4, FHOD3, FKBP15, FKBP4, FLG, FLG2, FLNC, FMR1NB, FOLH1, FOXC2, FOXD4L1, FOXD4L5, FOXN2, FPGT, FRAS1, FRMPD4, FSTL5, FZD3, GABPB2, GCLC, GDF5, GDPD4, GGCX, GIGYF2, GLIS1, GLYAT, GNPDA1, GOLGB1, GON4L, GPATCH8, GPD2, GPR179, GREB1L, GRIK3, GRIN2D, GRK6, GTF3C3, GUCA1C, H1-4, H2BC14, HDHD3, HEATR1, HECA, HECTD1, HEPH, HFM1, HHIPL2, HIGD1C, HINT3, HIVEP1, HIVEP2, HNRNPUL2, HOXA4, HSPA6, HTR1E, HYCC2, HYDIN, IFI16, IGSF10, IL12RB2, IL6ST, INO80D, INTS2, JADE1, KANSL3, KCNAB2, KCNQ2, KCNQ5, KIAA1210, KIAA1217, KIF21A, KIF3A, KLF14, KLHL15, KLHL32, KLHL33, KMT2A, KNSTRN, KNTC1, KRT12, KRT28, KRT34, KRTAP9-7, L1CAM, LAMA1, LCA5L, LCN15, LCT, LGR6, LILRB3, LILRB5, LOXHD1, LOXL3, LPL, LRAT, LRATD2, LRIG1, LRP1, LRP12, LRRC52, LRRIQ4, LRRK1, LSG1, LTN1, LY6D, MAB21L2, MACO1, MAGEA1, MAGED2, MAN1B1, MAN2C1, MAOB, MAP1B, MAP2K1, MAP2K4, MAP3K1, MAP3K4, MAP3K5, MAP7, MAPK1, MARCHF6, MBD6, MCEE, MCF2L2, MDN1, MED21, MEGF11, METTL22, METTL23, MEX3B, MFSD6, MGAT4C, MICAL2, MMUT, MOSPD2, MPDZ, MPHOSPH10, MROH6, MRPS30, MRPS31, MSN, MTCH1, MTFP1, MTM1, MUC4, MUCL3, MVP, MYCBP2, MYH8, MYLK, MYO1F, MYO3A, MYO6, MYOM3, MYSM1, NAPRT, NASP, NBEAL1, NBPF10, NCAPD2, NDC80, NDUFS4, NEB, NEK3, NELFB, NELL2, NFAM1, NFKBIA, NIBAN1, NOC4L, NOL6, NOS3, NOX3, NPAS2, NPAT, NPC1, NPC1L1, NPR1, NPSR1, NRG1, NRP1, NTRK3, NTS, NUMA1, NUP153, NXNL2, NYNRIN, OGT, OR10R2, OR13C5, OR2A5, OR2T2, OR4A47, OR9K2, OTUD5, PAAF1, PAQR8, PATL1, PAX4, PCARE, PCDH10, PCDHAC1, PCDHAC2, PCDHB16, PCDHB2, PCDHGA1, PCDHGA9, PCF11, PCM1, PCNX3, PCSK2, PDE2A, PDZRN4, PEG3, PGLYRP4, PHACTR2, PHACTR3, PIK3CA, PIK3CG, PITPNM2, PKN1, PLAA, PLAT, PLXDC1, POLA1, POLE, POLI, POLR1A, POU6F2, PPA2, PPP1R18, PPP2R3C, PPP6R1, PRAME, PRAMEF1, PRCP, PRDM15, PRELID3B, PREPL, PRKAR2A, PRKG1, PRMT7, PRPS1L1, PRSS41, PTK2B, PTPN14, PTPRE, PTPRK, PTPRQ, PTPRS, RAPGEF6, RASIP1, RBL1, RBM34, RBMX2, RC3H1, RC3H2, REV1, REXO1, RFC3, RFPL3, RGPD3, RHBDF2, RIC8A, RIF1, RLIM, RNF112, RNF213, ROBO2, ROS1, RPAP3, RPGR, RRP7A, RSL1D1, RSRP1, RTL1, RUNX1, RYR1, RYR2, S100A5, SAAL1, SARM1, SCAPER, SCN9A, SDE2, SDK2, SEC16B, SEC24C, SERPINA5, SERPINI2, SF3B1, SGCE, SHC4, SHKBP1, SHPRH, SIGLEC7, SLC12A5, SLC16A6, SLC18A3, SLC25A11, SLC25A39, SLC2A3, SLC35G4, SLC41A2, SLC44A1, SLC4A5, SLC6A11, SLC6A2, SLCO3A1, SLCO5A1, SLIT3, SLTM, SLX4, SMAD4, SMARCA1, SMC1B, SMG6, SMYD1, SON, SORT1, SOS2, SPAG11A, SPART, SPATA16, SPG21, SPG7, SPIN2B, SPTB, STAM, STK10, STK4, SUPT6H, SYNE1, SYNJ2, TAAR1, TAOK3, TARS1, TATDN1, TBC1D3B, TBC1D5, TDRD1, TET1, TFCP2, TFRC, TIPE2, TJP3, TLE4, TLN2, TLR7, TMPRSS9, TMTC1, TMX1, TNXB, TOGARAM1, TP53, TPR, TPTE, TPX2, TRHDE, TRIM10, TRIM33, TSC2, TSPAN1, TSPAN31, TTC12, TTLL6, TTN, TXLNB, TXNDC16, TYRO3, UBE2O, UBE3D, UBN1, UBR2, UGGT2, UGT1A1, UGT1A3, UGT1A5, UNC13C, UNC45A, UNC5A, UNC80, URB1, UROC1, USF3, USP17L17, USP42, UTP20, UTP23, VIM, VPS52, VWF, WAC, WASHC4, WDFY4, WDR87, WNK1, WNT16, WSCD2, XKR4, XPOT, YY1AP1, ZBBX, ZBTB41, ZC3HC1, ZDHHC16, ZDHHC17, ZDHHC9, ZGLP1, ZGPAT, ZGRF1, ZIC2, ZNF326, ZNF382, ZNF383, ZNF461, ZNF490, ZNF521, ZNF554, ZNF630, ZNF646, ZNF682, ZNF716, ZNF790, ZNF827, ZNF831, ZNF841, ZSCAN30, ZSCAN5A

Column: pone.0189887.s010.xlsx-Ark1-Unnamed_4
Genes (130): A2M, ABCA13, ACADM, ADAD1, ADGRB3, AGT, ARID1B, BCL6B, BRD8, C6orf52, CABP4, CAND2, CDH12, CDH23, CDH5, CFAP44, CNTRL, CPXM2, CRACD, CREBBP, CSAD, CSPP1, CTNNA2, CYP4F3, DACH2, DCC, DOCK6, DUSP10, EHBP1, FASTKD5, FAT4, FCGBP, FLG, GABRG1, GCFC2, GPATCH2, GPRC6A, GRAMD1B, GSDMA, GSG1L, GTF2F1, GUCY2C, HEATR5B, HS3ST3A1, IFI44L, IL1RAP, ISLR2, ITPR1, JAKMIP2, KCND2, KCNK1, KIAA0319, KIF18B, KRT76, LBX1, LILRA1, LRBA, LTN1, MAP3K15, MPV17L2, MYO7A, NBAS, NLK, NWD1, OR1K1, OR2M4, OTOF, PAPPA, PAQR9, PCDHA12, PCDHA7, PCDHA9, PHLDA1, PI4KA, PKHD1L1, PLAG1, POLR1E, POTEA, PPFIA3, PPP2R1A, PRAF2, PRAMEF2, PRDM2, PRR32, PSG3, PTGIS, PTPN13, ROR1, RSAD2, SBF1, SCN1A, SCNN1A, SDK1, SEMA3F, SLC14A1, SPSB1, ST6GALNAC3, STAU1, SZT2, TERB2, TEX30, TIAM2, TMPRSS11A, TMPRSS7, TPSB2, TRPM3, TSPAN5, TTN, U2AF2, UBE2O, UBE3B, UBR3, UBR5, UNC80, UNK, USHBP1, VCAN, VN1R2, VWF, XIRP2, XRN1, ZAP70, ZFC3H1, ZFTRAF1, ZMAT2, ZNF197, ZNF208, ZNF667, ZNFX1, ZNRF3

Column: pone.0189887.s007.xlsx-Ark1-Unnamed_6
Caption: PT ID 46 validated positions in the coding region.(XLSX)  Click here for additional data file
Genes (503): A2M, ABRA, ACAD9, ACP6, ACTL6A, ACTR5, ADAM15, ADAMTS16, ADAMTS9, ADCK5, ADGB, ADGRB3, ADGRL3, ADORA1, AFF2, AGT, AHCYL1, AHI1, AHNAK2, AKAP10, AKAP9, AKR1C4, ALDH1B1, ALK, AMER1, AMER3, AMFR, AMIGO2, ANAPC1, ANKRD26, ANKRD30A, ANKRD36B, APBB1IP, APOBEC3F, APOC4, ARFGEF1, ARHGAP26, ASTE1, ATAD2, ATAD2B, AVIL, AXIN2, B3GALT4, BCLAF1, BICC1, BICRAL, BPNT2, BRCA2, BRD2, C1GALT1, C4orf33, C5orf46, C7, C8G, CACNA1D, CACNA1G, CACNB2, CARM1, CCAR2, CCDC157, CCDC191, CCDC34, CCDC6, CCNH, CCNT2, CCT3, CDCA7L, CDH12, CDH15, CDH8, CDH9, CDHR5, CDS2, CEMIP2, CEND1, CEP162, CES3, CFAP184, CFAP43, CHD3, CHD7, CNMD, CNTNAP3, COL25A1, COL4A5, COL6A5, COL9A1, COLEC11, CPAP, CPT1C, CRB1, CRTAC1, CTNNA3, CTNND1, CTTNBP2, CUBN, CYP19A1, CYP4F3, CYTIP, DAXX, DAZAP2, DCAF8L1, DCC, DCK, DCLRE1C, DCTN3, DEPDC7, DET1, DGKG, DISP3, DMBT1, DMD, DNAH10, DNAH11, DNAH3, DNAL4, DNMT3B, DRC4, DSE, DSEL, DST, DYNC2H1, DYRK4, ECHDC3, ECT2L, EDN1, EEF2KMT, ELAPOR2, EPHA5, EPRS1, EPSTI1, EXOC7, EYA4, F8, FAM171A1, FASN, FASTKD1, FAT2, FBH1, FBN3, FBXO48, FCGBP, FCRL5, FGD4, FGD6, FKBP4, FLG, FLG2, FMR1NB, FOLH1, FOXC2, FOXD4L1, FOXN2, FPGT, FRG1, FRK, GABBR1, GARIN5A, GARRE1, GCLC, GDF6, GDPD4, GHRHR, GLI3, GLIS1, GNPDA1, GOLPH3L, GPATCH8, GPD2, GPR158, GREB1L, GRID2IP, GRIK2, GRIK3, GRIN2D, GUCY2C, H1-4, H2BC14, H4C2, HCFC2, HDHD3, HEATR1, HECA, HELT, HEPH, HIF3A, HIGD1C, HIVEP1, HIVEP2, HMGXB3, HSPA4L, HSPA6, HTR1E, HTR3A, HYDIN, IGF2R, IGSF10, IL12RB2, IL17RC, IL31RA, JADE1, KANSL3, KCNAB2, KCNQ5, KCTD10, KIAA1210, KIAA1586, KIF3C, KLHL32, KMT2E, KNSTRN, KNTC1, KRT6C, LAMA2, LCA5L, LCN15, LENG9, LILRB5, LOXHD1, LPAR4, LRAT, LRIG1, LRP1, LRRIQ4, LRRK2, LY6D, MAB21L2, MAN2C1, MAP1A, MAP2K4, MAP3K4, MAP3K5, MAP7, MAPK1, MCEE, MDN1, MED21, MEGF8, METTL22, METTL23, MEX3B, MFGE8, MGAT3, MGAT4C, MID1, MITF, MKI67, MMUT, MORN5, MPHOSPH10, MPHOSPH9, MPP4, MROH6, MRPS30, MRPS31, MSN, MTCH1, MTFP1, MTUS2, MUC12, MYBPC1, MYCBP2, MYH8, MYO1F, MYO3A, MYO6, MYOM3, MYSM1, NAA10, NASP, NAV3, NBPF10, NDC80, NDUFS4, NEB, NEK3, NELFB, NELL2, NEUROD1, NFAM1, NFATC3, NIBAN1, NLRP7, NLRP9, NOC4L, NOL6, NOTCH3, NOX3, NPAT, NPEPL1, NPSR1, NSUN6, NUMA1, NUP153, NUP88, OGT, OR10G8, OR10R2, OR13C5, OR1L6, OR2A5, OR4A47, OR4K17, OR6B2, PAAF1, PARD3B, PATL1, PAX4, PAXBP1, PCARE, PCDH20, PCDHAC1, PCDHGA1, PCF11, PCID2, PCM1, PDE2A, PDZRN4, PEAK1, PEG3, PEX7, PHAF1, PHLDA1, PIK3CA, PIK3CG, PLAT, PMEPA1, POLA1, POLD3, POLE, POLI, POLR3B, PORCN, POU2F1, PPA2, PPHLN1, PPIG, PPP1R15B, PPP1R18, PPP6R1, PRAME, PRDM15, PREPL, PRKG1, PRMT7, PRPF31, PRPS1L1, PRR32, PTPN14, PTPRE, PTPRK, PYGL, RAD52, RAPGEF4, RAPGEF6, RASIP1, RBL1, RC3H1, RC3H2, REV1, REXO1, RFC3, RFPL3, RHBDF2, RIC8A, RIF1, RIN2, RNF112, ROBO2, ROS1, RP1, RPGR, RPL10L, RSL1D1, RTL1, RUNX1, RXFP4, RYR1, SAAL1, SAFB2, SAG, SARM1, SBNO1, SCN2A, SDK2, SENP6, SEPTIN14, SERINC3, SERPINI2, SGCE, SH3BP4, SHC4, SHPRH, SIGLEC7, SLC25A39, SLC2A3, SLC41A2, SLC4A5, SLC6A13, SLC6A2, SLIT3, SMAD4, SMARCA1, SMC1B, SMYD1, SON, SORL1, SPART, SPATA16, SPICE1, SPIN2B, SPTBN4, SRPRA, STK10, STK4, SYNE1, TAF3, TAMALIN, TAP2, TARS1, TATDN1, TBC1D2B, TBC1D5, TCEAL1, TEC, TENM2, TET1, TFB1M, TFCP2, TFPT, TFRC, THOC2, THSD7A, TIAM2, TLN2, TLR7, TMCC2, TMPRSS11A, TNIK, TNXB, TOP1MT, TP53, TPR, TPTE, TPX2, TRHDE, TRIM33, TRPC6, TSC2, TSPAN31, TTK, TTLL6, TTN, TXLNB, UBA5, UBE2O, UBE3D, UBN1, UGGT2, UGT1A1, UGT1A3, UGT1A5, UNC13C, UNC5A, UNC80, UROC1, USF3, USP10, USP42, UTP20, UTRN, VIM, VPS13D, WAC, WASHC4, WDR37, WDR87, WNK3, WNT16, XPOT, YWHAZ, YY1AP1, ZBTB41, ZDHHC16, ZDHHC17, ZFP30, ZFYVE16, ZIC2, ZNF24, ZNF268, ZNF320, ZNF326, ZNF461, ZNF490, ZNF510, ZNF554, ZNF639, ZNF646, ZNF682, ZNF7, ZNF790, ZNF831, ZSCAN30

Column: pone.0189887.s005.xlsx-Ark1-Unnamed_6
Caption: PT ID 11 validated positions in the coding region.(XLSX)  Click here for additional data file
Genes (227): ACOT6, ADAD1, ADGRB3, ADGRD1, AHSP, AKAP1, APLF, APOB, APOBEC3B, ARHGAP30, ATP13A5, ATP6V1D, ATXN2, BLM, BRIP1, C2orf81, CALCR, CAND2, CBS, CCR3, CD28, CD34, CDCA2, CDH23, CEP295, CERK, CHD1L, CHST7, CKM, CLK4, CMYA5, CNTRL, COPA, CPEB4, CPNE6, CRACD, CROCC, CSAD, CSPP1, CTNNA2, CYB5A, CYP17A1, DCHS1, DCST2, DDC, DDX11, DDX18, DLG5, DMXL2, DNAAF1, DNAJC17, DNAJC6, DOCK4, DPP7, DUSP15, DYNC2H1, E2F5, EHBP1, EIF4G3, ENAM, EPHA5, EPHA8, EXOC3L2, FASTKD5, FBXO42, FCRL5, FLG, FSTL5, GABRG1, GCG, GDF5, GJD2, GNAS, GPATCH2, GPR19, GPRC6A, GRAMD1A, GRAMD1B, HABP2, HDLBP, HEATR5B, HECW1, HELZ2, HINT3, HOXA4, HS3ST3A1, HYCC2, ID3, IFI44L, IFT172, IL6ST, INPP5B, ITPR1, JAKMIP2, KAT8, KCND2, KCNK1, KCNK13, KIF21A, KLF14, KLHL32, KRT28, LCT, LILRA1, LNX2, LRBA, MAOA, MAP1B, MAP3K10, MICAL2, MKRN3, MROH7, MUC16, MUC4, MYO5C, MYOM3, NBEAL1, NBPF10, NDUFAF1, NKAIN2, NKX2-6, NLRP9, NRP1, NSUN2, NXF3, NXNL2, OR10A4, OR2M4, OR8D1, OR8I2, PCDHA12, PCDHA7, PCDHA9, PCDHAC1, PCDHB16, PCDHB5, PCLO, PCNX3, PELI2, PER1, PGM1, PHACTR2, PHACTR3, PI4KA, PIEZO2, PIK3CA, PKHD1L1, PODN, POLR1A, POLR1B, POLR1E, POU6F2, PPFIA3, PRAMEF1, PRAMEF2, PRDM2, PTGIS, PTPN13, PTPN14, RB1, RGPD3, RNF141, RNMT, ROS1, RPAP3, RPRD2, RSAD2, SDE2, SDK1, SEMA3F, SENP1, SF3B1, SFTPA1, SIM2, SLC9A4, SMOX, SNAPC3, SNX3, SON, SPRED2, SPSB1, SPTAN1, SPTB, STAM, SUPT6H, SVOPL, TAOK3, TEX30, TFCP2L1, THAP4, TIPE2, TLN2, TMEM154, TMPRSS6, TMPRSS7, TOM1, TOPORS, TP53, TPSB2, TRIM63, TRMT2A, TSPAN5, U2AF2, UBE2O, UBE3B, UBR3, UBR5, UNC45B, UNK, URGCP, USHBP1, VAMP5, VWF, WSCD2, XIRP2, ZFC3H1, ZGLP1, ZGRF1, ZMAT2, ZNF197, ZNF208, ZNF33B, ZNF382, ZNF469, ZNF667, ZNRF3, ZSWIM8

Column: pone.0189887.s011.xlsx-Ark1-Unnamed_1
Caption: The putative driver genes of metastatic progression from Category 2 can be found in **S11 Table**  Putative driver genes of malignant progression from Category 2, mutations shared between primary tumors and metastases.Divided into the patients in which they are mutated.(XLSX)  Click here for additional data file
Genes (13): ALK, BRCA2, CTNNA3, DAXX, ECT2L, NUMA1, PCM1, ROS1, RUNX1, SF3B1, SOS2, TP53, ZNF521

Column: pone.0189887.s003.xlsx-Ark1-Unnamed_6
Caption: somatic mutations in the coding region of the six studied patients are available in **S3**  PT ID 4 validated positions in the coding region.(XLSX)  Click here for additional data file
Genes (266): ABCA13, ACAD10, ACADM, ADGRG4, AFF3, AFM, AGT, AHNAK, AIPL1, ANGEL1, ANGPT1, ANKRD12, ANKRD18B, AP3B1, ARHGAP21, ARHGAP5, ARMC5, ARSH, ASPM, ASXL3, ATAD5, ATF6, ATOH8, ATP2B2, ATP4A, BCAS4, BCL6B, BICDL1, BRCA2, BRD8, BRPF3, BTN3A1, C10orf120, C1S, C2CD2L, C6orf52, CABP4, CACNA1H, CALCB, CAMK2A, CAND1, CCDC120, CCDC160, CCDC167, CCDC172, CCDC80, CD1A, CDH23, CDH26, CDH5, CDKL4, CDON, CEP192, CEP350, CFAP44, CHD6, CLIC4, COL2A1, CPT1A, CPXM2, CREBBP, CRNN, CTNNBIP1, CTSE, CYP11B2, CYP7B1, DDX43, DHX34, DNAJC10, DPEP3, DPP6, DUSP10, DYRK1B, EGFR, ELP3, ENDOD1, EPS8L2, F5, FAM241B, FAM91A1, FLNC, FREM2, FSD1, GABPB2, GCFC2, GIGYF2, GLYAT, GOLGB1, GON4L, GPR179, GRK1, GSDMA, GTF2F1, GTF3C3, GUCA1C, GUCY2C, H2AC7, HCN1, HECTD1, HNRNPUL2, HSPA4, IL1RAP, INO80D, INVS, ISLR2, ITGB5, KDM6A, KIAA0319, KIF18B, KIF3A, KLHDC8A, KLHL15, KLHL33, KMT2A, KRT12, KRT34, KRT76, L1CAM, LAMA2, LGR6, LILRB3, LPL, LRP12, LRRK1, LSG1, LTN1, MAGEA1, MAN2C1, MAP2K1, MAP3K1, MAP3K15, MAST4, MCF2L2, MFSD6, MPDZ, MPV17L2, MRPS18B, MTRF1L, MVP, MYH2, MYO3A, MYO7A, NAPRT, NCBP3, NFKBIA, NOL4L, NOS3, NPC1, NPC1L1, NPR1, NRG1, NTRK3, NUDT14, NWD1, OR2T2, OR6B2, OTUD5, PAH, PAQR8, PAQR9, PCDH10, PCDHAC2, PCDHGA1, PCDHGB2, PDE4DIP, PGLYRP4, PHLDB3, PIWIL3, PJA1, PKN1, PLAG1, PLEKHG6, PLEKHH2, PLIN4, PLXDC1, POU6F2, PPARGC1A, PPP2R1A, PPP4R3B, PRAMEF4, PRKAR2A, PRR32, PRSS41, PSG3, PSMD12, PTK2B, PTPRH, PTPRS, RBM34, RNF213, ROR1, RSRP1, RUNX1, RYR2, SAMD9L, SBF1, SCAPER, SCN1A, SCNN1A, SEC16B, SHKBP1, SIRT1, SLC14A1, SLC18A3, SLC25A11, SLC29A2, SLC35G4, SLC41A2, SLC6A11, SLCO3A1, SLX4, SMARCC2, SORT1, SP7, SPAG11A, SPG21, SPG7, ST6GALNAC3, STAU1, STK4, SYNJ2, SYTL2, SYVN1, SZT2, TAS2R16, TBC1D3B, TBC1D5, TDRD1, TECTA, TFCP2, TGM6, TMC6, TMEM26, TOGARAM1, TONSL, TRIM10, TRPM3, TTC12, TXNDC11, TXNDC16, UBR2, UNC45A, UNC80, URB1, USH2A, USP17L17, UTP23, VN1R2, VPS52, WBP4, WDFY4, WDR33, WDR5B, WDR64, WNK2, XRN1, YY1AP1, ZAP70, ZBED4, ZFTRAF1, ZNF234, ZNF311, ZNF383, ZNF630, ZNF827, ZNF841

Column: pone.0189887.s008.xlsx-Ark1-Unnamed_5
Caption: somatic mutations in the coding region of the six studied patients are available in S3–**S8**  PT ID 123 validated positions in the coding region.(XLSX)  Click here for additional data file
Genes (81): ABCA13, ABCA3, ADAM9, AFF2, APLF, ARAP2, BCL2L11, BIRC6, C2CD2, C4orf17, CHRM2, CHST12, CPLANE1, CYP3A5, DDR1, DNAH17, DR1, ELOB, ENTREP3, EVPL, FGFRL1, FOXD4L5, FRAS1, FRMPD4, FZD3, GCM1, GGCX, IFI16, INTS2, KIAA1217, LRATD2, LRP5, LRRK1, LTN1, MAGED2, MAOB, MARCHF6, MBD6, MEGF11, MSANTD4, MUCL3, NCAPD2, NEU2, NIPAL4, NTS, NXNL2, OAS2, OR10A3, OR11H2, PCSK2, PLIN4, PPP2R3C, PRCP, PTPRQ, RBM27, RBMX2, RLIM, RPA4, SCN9A, SERPINA5, SGCE, SLC22A25, SLC30A2, SLC44A1, SLC45A2, SMARCA1, SOS2, TAAR1, TJP3, TMX1, TNXB, TSPAN1, USF3, VWA3A, WASHC4, WNK1, WNK2, ZC3HC1, ZGPAT, ZGRF1, ZNF827

Column: pone.0189887.s006.xlsx-Ark1-Unnamed_6
Caption: PT ID 15 validated positions in the coding region.(XLSX)  Click here for additional data file
Genes (41): AKR1C1, AKR1D1, ALOX12B, ARNT2, C5orf58, C8orf74, COL3A1, CRELD1, CSH1, CTDSP2, DCC, DMBX1, DNAH11, EEF1A1, EGF, FABP7, FAT1, GUK1, H2BW2, IGHMBP2, ITGAD, IWS1, KMT2C, KRTAP10-6, LAMA1, MXRA5, NRK, PCDHB10, PRELID3B, RRP7A, SEC24C, SEMA5A, SLC12A5, SLTM, SPATA31A6, TERB2, TUBB8, UBE4A, VWF, WDR5, ZNF521
